Paper: PMC2994895
Source: Rummagene, which extracts columns of genes from supplementary tables. Genes are given as human symbols even where the study used another organism, and not in the table's order.

Column: pone.0015092.s001.xls-GENE_LIST-both_up_genes
Caption: signaling, we used microarray-based gene expression data from modified Ls174T colorectal cancer cell lines (**Table S1**)  List of peak coordinates and ranks for TCF4, TBP, and H3K4me3 ChIP-seq experiments and Tcf4 up- and down-regulated genes. (XLS)  Click here for additional data file
Genes (550): ABAT, ABCC10, ABCC3, ABI1, ACAT1, ACBD4, ACOX1, ACP2, ACSF2, ACSL1, ACTN4, ACTR10, ADGRG6, ADSS1, AGFG1, AGR2, AGR3, AHNAK, AKR1B10, AKR1C1, ALAS1, ALDH1L1, ALDH3B1, ALG2, ANKRA2, ANXA2, ANXA3, ANXA4, APPL2, AQP3, ARCN1, ARF4, ARFGAP3, ARHGDIB, ARL14, ARL6IP5, ARMCX3, ARPC5, ASL, ASPH, ATG4A, ATL1, ATOSA, ATP10B, ATP6V1A, ATP6V1H, ATP8B1, ATP9B, B2M, B3GALT4, B4GALT1, BAIAP2L1, BBS12, BCAR3, BCL10, BCL3, BDH2, BHLHE40, BHLHE41, BPNT1, BTN3A2, C19orf33, C1RL, C1orf116, C1orf21, C4orf33, C5orf15, CA12, CALCOCO2, CAMK2D, CAMK2N1, CAP1, CAPG, CAPN2, CAPN5, CASP1, CASP7, CAT, CAVIN3, CBLC, CCNDBP1, CCNG2, CCNYL1, CD151, CD164, CD24, CD63, CDA, CDC50A, CDKN2B, CEACAM1, CEACAM5, CEACAM6, CEBPA, CEBPD, CES2, CHMP1B, CHMP2A, CHMP2B, CHMP4B, CHMP5, CHPF2, CITED2, CLDN4, CLIC1, CLIC3, CLIC5, CMBL, COG6, COPA, COPB1, COPB2, COPG1, COQ10B, CORO1B, COXFA4L3, CPEB2, CPEB3, CREB3, CRIM1, CRIP1, CRLF3, CRYL1, CSNK1D, CTH, CTNNA1, CTNND1, CTTN, CYP3A5, CYSRT1, CYSTM1, CYTH2, DDA1, DDX60, DGKQ, DHRS1, DHRS3, DHRS7, DHRS9, DNAJB4, DNAJB9, DPP4, DTX3L, DUSP4, DUSP5, DUSP8, DYNC1I2, ECH1, EDEM1, EDEM3, EEIG1, EFCAB14, EFNB2, EGR1, EHD1, ELF3, ELMOD2, EML2, EMP1, EPAS1, EPB41L1, EPB41L4B, EREG, ERLEC1, ETHE1, ETNK1, EXT1, EZR, F2RL1, FABP1, FAM114A1, FAM114A2, FAM13A, FAM241A, FBLIM1, FBXO8, FLNB, FLRT3, FNDC3B, FOSL2, FOXQ1, FRMD3, FUT2, FXYD3, FZD5, GABARAPL2, GALE, GALNT5, GAREM1, GBP3, GCC2, GCNT3, GDF15, GFPT1, GGT6, GJB1, GJB5, GK, GLRX, GLYCTK, GMFB, GMPPA, GOLGA5, GOLPH3L, GOLT1A, GPRC5A, GRN, GSKIP, GSN, GULP1, H2BC21, H3C10, HADHA, HADHB, HAPSTR1, HBEGF, HERPUD1, HES1, HIGD1A, HLA-DMA, HMGCL, HMGCS2, HNF4A, HPGD, HSPA5, HYAL1, IDH1, IDI1, IFI35, IFIT1, IFIT3, IGF2BP3, IL1R2, IL1RN, IL32, IL33, INAVA, INPP1, IQGAP1, IRF6, IRF9, IRS1, ITFG1, ITGB6, ITSN1, JUNB, JUP, KCTD10, KDELR3, KDM5B, KIAA1217, KIF13B, KIFAP3, KLF2, KLF3, KLF4, KLF5, KLF6, KLF7, KLF9, KLHL28, KLHL9, KLK10, KRAS, KRCC1, KRT19, KRT20, LAMA3, LAMB2, LAMB3, LAMTOR3, LATS2, LBH, LDHD, LGALS1, LGALS4, LGALSL, LIMA1, LIPA, LMNA, LPAR5, LPP, LRP10, LRRC1, LXN, MACIR, MACROH2A1, MAFF, MALL, MFSD1, MGAT2, MGLL, MGST3, MICAL1, MICAL2, MID1IP1, MINDY3, MLF1, MLPH, MOB3B, MPZL3, MSMO1, MTM1, MUC2, MUC5AC, MVP, MXD1, MXI1, MYO7B, MYOF, NAT1, NCEH1, NCOA4, NDEL1, NECTIN2, NEDD4L, NEU1, NHERF1, NOL4L, NQO1, NR3C2, NRAS, NRN1, NT5E, OAS1, OASL, OPN3, ORAI3, ORMDL2, OSBPL7, OSBPL9, PAFAH2, PAG1, PALLD, PAPSS2, PARP9, PBX1, PDCD4, PDCD6IP, PDLIM5, PDZD11, PDZK1IP1, PI3, PIGR, PKIB, PLAAT4, PLAC8, PLAUR, PLPP1, PLPP5, PLPP6, PLS1, PLS3, PLSCR4, PLXNA2, PMP22, PNMA1, PNRC1, POLD4, PPARG, PPIC, PPP1R15A, PPP1R15B, PPP2CB, PPP2R5B, PRKAR1A, PRMT2, PRR15L, PRRC1, PRRG1, PSEN1, PTK6, PTPRF, PTPRR, PXN, PYCARD, QPRT, RAB18, RAB22A, RAB25, RAB27B, RAB2A, RAB30, RAB4B, RABAC1, RAP1GAP, RBKS, RBM47, REG4, RELCH, RFX5, RGS2, RHBDF1, RHOB, RHOC, RHOF, RILP, RND3, RNF128, RNF141, RNF170, RNFT1, RRAGA, RRAS, RSPRY1, RSU1, RTCA, RTL8C, S100A10, S100A11, S100A13, S100A14, S100A16, S100A2, S100A4, S100A6, SCP2, SDCBP2, SEC22B, SEC23A, SEC23B, SEC24A, SEC24D, SEC31A, SELENOK, SELENOM, SELENOS, SERINC1, SERP1, SGMS2, SH2D3A, SH3BGRL, SH3GLB1, SH3KBP1, SHROOM3, SKAP2, SLC17A5, SLC25A20, SLC25A43, SLC33A1, SLC35A2, SLC35C1, SLC35D2, SLC35F5, SLC41A2, SLC44A4, SLC45A4, SLC50A1, SLC67A1, SLC7A7, SLC9D1, SLPI, SMIM14, SNX3, SNX9, SPG11, SPIDR, SPINK4, SPPL2A, SPRED1, SPSB2, SQOR, SQSTM1, SRI, SSH3, STAM2, STAP2, STBD1, STING1, STX12, STX19, STXBP2, STYK1, SULT1A1, SULT1A2, SULT1C2, SYNJ2BP, TAX1BP3, TCEAL8, TCF7L2, TCTA, TDRD7, TFF1, TFF3, TFG, TGFA, TJP2, TJP3, TM4SF4, TMBIM1, TMC4, TMEM125, TMEM135, TMEM139, TMEM41B, TMEM45B, TMEM59, TNFRSF12A, TNNC1, TNS3, TOB1, TP53I3, TP53INP1, TP53INP2, TPD52, TPP1, TPRG1L, TRAM1, TRAPPC6B, TRIB1, TRIM15, TRIM31, TRIM38, TRIM4, TRIOBP, TRIP4, TRNP1, TSG101, TSPAN1, TSPAN3, TSPAN4, TST, TTC39A, TUBAL3, TVP23B, UBL3, UGCG, ULBP2, UNC13B, UST, VAMP8, VCL, VILL, VWA5A, WDR13, WIPI1, XBP1, XK, XPNPEP1, YIPF3, YIPF5, YPEL2, YPEL5, ZBTB7C, ZFAND2A, ZFP36, ZMIZ1, ZNF274, ZNF575, ZZEF1

Column: pone.0015092.s001.xls-GENE_LIST-both_down_genes
Genes (618): ACBD6, ACD, AHSA1, AK2, ALDH1B1, ANAPC5, ANGEL1, ANKH, ANKRD16, ANKS6, ANP32A, ANP32B, ARID5B, ARIH2, ARL6IP6, ARMC10, ASCL2, ASF1B, ATAD2, AUNIP, AURKA, AURKB, AUTS2, AXIN2, BARD1, BAZ1B, BCCIP, BCS1L, BEND3, BICD1, BIRC5, BLMH, BLTP2, BMP4, BMP7, BOK, BRAT1, BRD7, BRI3BP, BTG3, BUB1B, BUD13, C1orf174, C2CD4A, C4orf46, C8orf33, CABLES1, CACYBP, CASP2, CBX1, CBX2, CCDC50, CCDC85B, CCDC86, CCNA2, CCND2, CCNE1, CCNF, CCT6A, CD320, CD44, CDC25A, CDC45, CDC6, CDC7, CDCA2, CDCA3, CDCA4, CDCA5, CDCA7, CDCA8, CDK2, CDK4, CDKN3, CDT1, CEMIP, CENPA, CENPM, CENPN, CENPO, CENPU, CEP76, CFAP20, CHAF1A, CHAF1B, CHCHD3, CHCHD4, CHD1L, CHD7, CHEK2, CHERP, CIT, CKS1B, CLDN2, CMSS1, CMTM7, CNOT9, CNPY2, CNPY3, CNTNAP2, COA1, COLGALT1, COPS3, COQ8A, CPOX, CRLS1, CRTC3, CSE1L, CSNK2A2, CSRP2, CTPS1, CUEDC2, CYB5B, CYTIP, DCK, DCLRE1B, DCUN1D5, DDX20, DESI2, DHFR, DHRS2, DHX33, DKC1, DNAAF5, DNAJA3, DNAJC9, DNMT1, DONSON, DPEP1, DSCC1, DTL, DTNBP1, E2F1, E2F7, E2F8, EBNA1BP2, ECE2, EDAR, EEF1E1, EIF4EBP1, ELAPOR1, ENC1, EPHA4, EPHB2, EPHB3, ERCC6L, ERI1, ERLIN1, ESPL1, ETS2, ETV4, EXO1, EXOSC2, EXOSC3, EXOSC5, EXOSC8, EXOSC9, EZH2, FAF1, FAM216A, FAM43A, FANCI, FASTKD4, FBXL14, FBXO45, FBXO5, FEN1, FERMT1, FGFR4, FIGNL1, FKBP4, FKBP5, FKTN, FOXM1, FOXRED2, GAR1, GART, GEMIN4, GGCT, GINS1, GINS2, GINS3, GINS4, GJA1, GJB2, GLB1L2, GLS2, GMPS, GPATCH4, GPC4, GPN3, GPSM2, GPT2, GRPEL1, GRSF1, GTPBP6, H2AX, HASPIN, HAUS1, HAUS8, HDAC2, HDHD5, HELLS, HES6, HEXD, HILPDA, HJURP, HMCES, HMGB1, HMGB2, HMGB3, HNRNPA0, HNRNPAB, HNRNPR, HSPA14, HSPE1, IARS1, ICMT, ID3, IL17RB, ILF2, ILF3, IMMP1L, IMPA2, IPO4, IPO9, JADE3, JPH1, KANK1, KANSL2, KBTBD6, KDM1A, KDM2B, KHK, KHSRP, KIF15, KIF18B, KIF20A, KIF2C, KLHDC4, KLHL42, KNOP1, KNSTRN, KRI1, LBR, LGR5, LIG1, LMNB2, LONP1, LRIG1, LRP4, LSM2, LSM5, LSM6, LSM7, LTAP1, LYAR, MACROH2A2, MAD2L1, MALSU1, MANEAL, MAP3K20, MCAM, MCM10, MCM2, MCM3, MCM4, MCM5, MCM6, MCM7, MCMBP, MELK, MEPCE, METTL16, METTL3, MIS18A, MKI67, MLEC, MLLT6, MND1, MORC4, MRGBP, MRM2, MRM3, MRPL11, MRPL16, MRPL39, MRPL4, MRPL50, MRPS26, MRPS6, MRTO4, MSH2, MSH6, MSX1, MT1X, MT2A, MTARC1, MTERF3, MTFP1, MTFR2, MTHFD1L, MTMR4, MYB, MYBL2, MYC, MYCL, MYH4, MYO10, MYO19, MYRIP, NAGA, NASP, NAV3, NCAPD2, NCAPD3, NCAPG, NCAPG2, NCAPH, NDC1, NDUFAF4, NEIL2, NELFCD, NEMP1, NIF3L1, NINJ1, NIT2, NMT1, NOC2L, NOLC1, NOP14, NOP16, NOP56, NOTCH1, NRM, NRTN, NSD2, NSMCE4A, NSMF, NUCLEOLIN, NUDT15, NUDT21, NUP107, NUP155, NUP188, NUP205, NUP210, NUP35, NUP43, NUP62, NUP85, NUP88, NUP93, NUSAP1, NXT1, ODC1, OIP5, ORC1, PA2G4, PAAF1, PAICS, PALD1, PALS1, PARP1, PARP2, PARPBP, PATL1, PATZ1, PAXIP1, PCID2, PCLAF, PCNA, PDCD11, PDSS1, PDZD2, PDZD8, PES1, PEX5, PFAS, PGAM5, PHF10, PHF19, PIAS2, PIDD1, PIGU, PIGY, PIMREG, PITHD1, PKMYT1, PLEKHA2, PLK1, PMAIP1, POLA1, POLA2, POLD1, POLD2, POLD3, POLE2, POLE3, POLR1B, POLR1E, POLR2D, POLR2G, POLR3K, POMGNT2, PPIF, PPIH, PPM1G, PPM1H, PPP1R14B, PPRC1, PRIM1, PRKRA, PRPF31, PRPF4, PRPS1, PRR3, PRTFDC1, PSAT1, PSIP1, PSMG1, PSRC1, PTCH1, PTTG1, PWP2, PXYLP1, PYCR1, PYCR2, PYCR3, RAB15, RAD1, RAD51, RAD51C, RAD54B, RAD54L, RAE1, RANBP1, RANGAP1, RANGRF, RBM12, RBMX, RCC2, RCN1, RCN2, REPIN1, RFC3, RFC4, RFC5, RFWD3, RFXAP, RGMB, RHOBTB3, RIOX2, RMI1, RMI2, RNASEH2A, RNF138, RNF43, RNPS1, RPA1, RPA2, RPL39L, RPP30, RPS19BP1, RRM1, RRM2, RUVBL1, RXYLT1, SAAL1, SAC3D1, SACK1D, SAE1, SAMD1, SAP30, SAPCD2, SART3, SCD, SCLY, SEMA4D, SEPHS1, SERBP1, SET, SF3A3, SHQ1, SIGMAR1, SIMC1, SIVA1, SKA3, SKP2, SLBP, SLC12A2, SLC19A1, SLC1A4, SLC25A15, SLC25A19, SLC29A1, SLC39A8, SLC6A6, SLC7A5, SMAD9, SMOC2, SNRNP25, SNRNP40, SNRPB, SNRPD1, SNU13, SORD, SOX4, SPAG5, SPC24, SPC25, SPR, SRPK1, SRSF1, SRSF2, SRSF6, SRSF7, SSRP1, STEAP3, STIL, STRBP, STX3, STXBP6, SUB1, SUPT16H, SUPT4H1, SUV39H1, SUV39H2, SYBU, SYK, SYNCRIP, TACC3, TAF4B, TAF5, TANGO6, TATDN2, TBC1D4, TBCD, TCERG1, TCF3, TCOF1, TDP1, TEAD2, TEAD4, TELO2, TESC, TEX10, TEX30, TFAM, TFDP1, TFRC, THEM6, THOC6, TICRR, TIMELESS, TIMM21, TIMM44, TMEM109, TMEM131L, TMEM209, TMEM39B, TMEM80, TMEM97, TMPO, TMTC4, TNS4, TOMM34, TOMM40, TOMM5, TOR3A, TP53, TPX2, TRA2B, TRIP13, TSC22D1, TSEN15, TSEN54, TSN, TSPAN5, TSR1, TTI1, TTL, TTLL12, TUBGCP4, TXLNG, TXNDC12, TYMS, TYRO3, UBAP2L, UBE2T, UBE3D, UBQLN4, UBR7, UCK2, UHRF1, UMPS, UNG, UQCRFS1, USP1, USP13, USP31, USP7, UTP25, UTP4, VKORC1, VSNL1, WDR77, WEE1, XPO1, XPOT, YDJC, ZCCHC14, ZMYND19, ZNF275, ZNF367, ZNF511, ZNRF3, ZWINT
